Gene lists read by software from the paper's tables and supplementary files (Rummagene). Names were converted to human gene symbols, whatever the organism studied; row order is not kept.

Genes (200): NMI EBI3 GNAI3 CD70 SLC4A4 LTA HBEGF IFNAR1 CSF3R IL4R AXL RNF144B CXCL6 SCARF1 CLEC5A ACVR1B ADORA2B IL10 ITGB8 KCNA3 MARCO APLNR PCDH7 EDN1 NOD2 RTP4 PLAUR CXCL11 IFNGR2 F3 TNFAIP6 RASGRP1 PVR KIF1B IL15 SPHK1 RIPK2 IL7R SERPINE1 LAMP3 RAF1 ATP2A2 GPC3 CCRL2 SLC11A2 CD40 TNFRSF9 NMUR1 ATP2C1 ROS1 ICAM4 P2RX4 IRF1 TLR3 KCNJ2 LIF TIMP1 LDLR CD82 BTG2 PTGIR SRI GNA15 IRAK2 PSEN1 GP1BA SLC1A2 ABI1 TNFRSF1B OSM RGS16 HPN BST2 IL1A CCL2 TLR1 IL10RA CCL22 SGMS2 LYN IRF7 HIF1A CXCL8 MEFV TACR3 CCL17 AQP9 SELE PDPN EREG GCH1 TAPBP CDKN1A AHR C3AR1 PTGER4 CCL24 EIF2AK2 VIP CSF3 NPFFR2 STAB1 NDP ICOSLG CXCR6 HAS2 OPRK1 IL18RAP LY6E MET NFKBIA CCL7 C5AR1 PTGER2 CHST2 SLC7A1 NAMPT FZD5 SLC31A1 GPR132 CXCL9 LPAR1 RGS1 PTAFR GPR183 TLR2 IL1R1 FFAR2 IL18 SELENOS SLC28A2 KLF6 ITGA5 IL2RB SCN1B FPR1 ACVR2A ADRM1 IL1B CD69 MSR1 TNFSF15 ABCA1 SEMA4D ICAM1 ADM NLRP3 IFITM1 BEST1 PDE4B INHBA IL15RA ADGRE1 IL12B GABBR1 RELA EMP3 SLC31A2 CYBB BDKRB1 MYC P2RX7 ITGB3 TACR1 KCNMB2 MXD1 HRH1 CCL5 ATP2B1 LCK NFKB1 PROK2 MMP14 IL6 IL18R1 SLAMF1 CCR7 PTPRE CSF1 CX3CL1 DCBLD2 TPBG PIK3R5 P2RY2 SLC7A2 CD55 CD14 CCL20 OLR1 SELL CXCL10 OSMR CD48 MEP1A RHOG LCP2 TNFSF9 CMKLR1 CALCRL TNFSF10
Column: DataSheet1.xlsx-Supplementary_Table_S1-Supplementary_Table_S1_Items_of_inflammation-related_genes_n_200
Caption: Click here for additional data file

Genes (39): CXCL8 ID1 TNFSF9 CCRL2 HRH1 DCBLD2 PTGER4 RHOG IL4R MEFV FFAR2 ROS1 NMUR1 MARCO ADGRE1 CXCL6 SLC7A2 ITGB3 CCL20 SLC31A1 PLAUR RNF144B CCL24 C5AR1 PTGIR IL18 GNA15 SLC11A2 PROK2 LDLR TNFSF15 RAF1 IL15RA IRF1 CD70 PVR AQP9 PTGER2 CDKN1A
Column: DataSheet1.xlsx-Supplementary_Table_S4-Supplementary_Table_S4_Expression_profiles_of_38significant_inflammatory_aging-related_IRG_in_TCGA; DataSheet1.xlsx-Supplementary_Table_S6-Supplementary_Table_S6_Expression_profiles_of_38significant_inflammatory_aging-related_IRG_in_CGGA
Caption: Click here for additional data file

Genes (38): CCL20 SLC11A2 MEFV RNF144B LDLR PTGER2 CD70 GNA15 SLC31A1 MARCO PVR HRH1 TNFSF9 IL18 CXCL6 IRF1 PROK2 C5AR1 RHOG PTGER4 IL4R CCRL2 RAF1 AQP9 NMUR1 SLC7A2 CDKN1A ROS1 TNFSF15 PTGIR IL15RA PLAUR ADGRE1 FFAR2 DCBLD2 CXCL8 ITGB3 CCL24
Column: DataSheet1.xlsx-Supplementary_Table_S5-Supplementary_Table_S5_Coefficients_and_P-values_of_38_IRG_associated_with_age
Caption: Click here for additional data file

Paper: PMC9402943
